Paper: PMC11195603 (part 5 of 5)
Gene lists read by software from the paper's tables and supplementary files (Rummagene). Names were converted to human gene symbols, whatever the organism studied; row order is not kept.

Column: jamapsychiatry-e241429-s002.xlsx-eT38_Protein_cis-instrument_MR-Unnamed_2
Genes (1884): AACS AAK1 AAMDC AARS1 AARS2 ABAT ABCA5 ABCA8 ABCB8 ABCB9 ABCC8 ABCD3 ABCF3 ABCG2 ABHD10 ABHD11 ABHD12 ABHD6 ABLIM1 ABLIM3 ACAA1 ACAA2 ACADM ACADS ACADSB ACADVL ACAN ACAP2 ACAT2 ACE ACOT1 ACOT11 ACOT13 ACOT2 ACOT4 ACOT7 ACOT8 ACOX2 ACOX3 ACP1 ACP6 ACSF2 ACSF3 ACSL1 ACSL6 ACSS1 ACSS3 ACTN1 ACTN2 ACTR1B ACTR3B ACY3 ACYP1 ADA ADAM10 ADAR ADCK1 ADCY3 ADCY9 ADD1 ADD2 ADD3 ADH5 ADHFE1 ADI1 ADIRF ADK ADO ADPGK ADPRHL1 ADSL ADSS1 ADSS2 AFDN AGL AGPAT3 AGPAT4 AGRN AGT AHNAK2 AHSA1 AHSG AIF1L AIFM3 AK3 AK4 AK5 AKAP10 AKAP12 AKAP19 AKR1A1 AKR1B1 AKR1C1 AKR1C3 AKR7A2 AKR7A3 AKT3 ALCAM ALDH16A1 ALDH18A1 ALDH1A3 ALDH1B1 ALDH2 ALDH3A2 ALDH4A1 ALDH5A1 ALDH6A1 ALDH7A1 ALDH9A1 ALG1 ALG11 ALG2 ALKBH4 ALKBH7 ALPL AMACR AMPD2 AMPD3 AMPH AMZ2 ANKMY2 ANKRD16 ANKRD29 ANKRD45 ANO5 ANO6 ANXA11 ANXA2 ANXA3 ANXA4 ANXA5 ANXA6 AP1G1 AP2A2 AP3D1 AP4E1 AP5M1 APIP APMAP APOL2 APPL1 APPL2 APRT ARB2A ARFGEF2 ARHGAP1 ARHGAP12 ARHGAP21 ARHGAP25 ARHGAP39 ARHGAP44 ARHGEF12 ARHGEF25 ARHGEF37 ARL2 ARL3 ARL6 ARL6IP5 ARMC10 ARSA ARSB ART3 ARVCF AS3MT ASAH1 ASAP1 ASAP2 ASAP3 ASL ASNS ASPA ASPH ASPHD1 ASRGL1 ASS1 ATAD1 ATE1 ATG4B ATG7 ATIC ATL3 ATOX1 ATP13A1 ATP13A2 ATP1B3 ATP23 ATP5PO ATP8A1 ATP8A2 ATXN3 AUH AVEN AVL9 B3GAT3 B3GLCT BAALC BAG3 BAG5 BAIAP3 BBOX1 BBS9 BCAN BCAS1 BCAT1 BCL2L13 BCR BCS1L BDH1 BDH2 BHMT BID BIN1 BKGD BLMH BLOC1S2 BLTP1 BLTP3A BLVRA BNIP1 BNIP3 BOLA1 BORCS5 BORCS7 BPHL BPNT1 BRSK1 BTN2A1 BTN2A2 BTN3A3 C11orf96 C15orf40 C19orf53 C1QBP C2CD2 C2CD2L C2orf69 C2orf72 C2orf76 C3orf18 CA4 CA8 CAB39L CACNA2D1 CACNA2D2 CACNA2D3 CACNB3 CADPS CADPS2 CALCOCO1 CALU CAMK1G CAMKK1 CAMKK2 CAMLG CAND1 CAND2 CANX CAP2 CAPG CAPN2 CAPN5 CARHSP1 CARM1 CARMIL1 CARS2 CASP1 CASP9 CAST CAT CBR1 CBR3 CBR4 CBS CCDC124 CCDC127 CCDC25 CCDC32 CCDC6 CCDC85A CCDC88A CCDC90B CCDC91 CCDC92 CCDC93 CCP110 CCS CCT6B CCZ1B CD109 CD14 CD151 CD200 CD274 CD2AP CD38 CD55 CD82 CDA CDC37L1 CDC42BPA CDC42BPB CDH13 CDH6 CDH9 CDK18 CDS2 CENPV CEP41 CERS1 CERS4 CES1 CFH CFHR1 CFL1 CFL2 CHCHD2 CHCHD6 CHD1L CHGB CHL1 CHMP1A CHMP3 CHMP4A CHMP7 CHN1 CHORDC1 CISD1 CISD2 CLASP1 CLASP2 CLCC1 CLCN3 CLGN CLIP2 CLYBL CMBL CMC2 CMPK1 CNDP1 CNDP2 CNN2 CNN3 CNNM1 CNNM2 CNOT12 CNPY2 CNPY4 CNRIP1 CNTN2 CNTN5 COA1 COA6 COA7 COG7 COL18A1 COLGALT2 COMT COMTD1 COPS7B COQ3 COQ5 COQ6 COQ7 COQ9 CORO1C CORO2A CORO7 COTL1 COX11 COX15 COX20 CPE CPLX1 CPM CPNE1 CPNE2 CPNE3 CPNE4 CPNE7 CPNE8 CPOX CPS1 CPT1A CPT1C CPT2 CPVL CRABP1 CRACDL CRAT CRELD2 CRK CRLF3 CRPPA CRTAC1 CRYAB CRYL1 CRYM CRYZ CSDC2 CSE1L CSRP2 CSTB CTBS CTNNAL1 CTNND1 CTPS1 CTSB CTSC CTSH CTSZ CUL9 CWC27 CWF19L1 CXADR CYB561 CYB5R1 CYB5R3 CYBC1 CYBRD1 CYP4F11 CYP4X1 CYP7B1 CYSTM1 CZIB D2HGDH DAAM1 DAGLB DARS2 DBN1 DBNL DBT DCAF6 DCAKD DCC DCK DCPH1 DCPS DCUN1D2 DCXR DDAH1 DDAH2 DDHD1 DDI2 DDT DDTL DDX18 DDX5 DECR1 DECR2 DENND4C DEPDC5 DEPTOR DGKA DGKB DGKE DGKG DGKQ DGLUCY DGUOK DHODH DHRS1 DHRS4 DHRS4L2 DHRS7 DHRS7B DHTKD1 DHX36 DIABLO DIAPH1 DIP2A DIP2B DIS3L2 DISP2 DLD DLG1 DLGAP2 DMAC2L DNAJA4 DNAJB1 DNAJB4 DNAJC11 DNAJC13 DNAJC30 DNAJC8 DNAL1 DNM1 DNM3 DNPH1 DOC2A DOCK4 DOCK5 DOCK7 DOCK9 DPCD DPH1 DPP10 DPP3 DPP6 DPP7 DPY19L1 DPYSL4 DPYSL5 DTYMK DUSP23 DUSP3 DUT DYSF EARS2 ECH1 ECHDC1 ECHS1 ECI1 ECI2 ECM1 EEF1AKMT1 EEF1E1 EEFSEC EFEMP1 EFHD2 EFNA3 EFNB3 EFR3A EGFR EHD1 EHD3 EHD4 EIF2A EIF2AK4 EIF2B3 EIF6 ELAC2 ELAPOR1 ELMOD1 ELP1 ELP2 ELP3 EMB EMC1 EMILIN2 EML1 EML2 EML4 ENDOD1 ENDOG ENOPH1 ENPP4 ENPP6 ENTPD2 ENTPD3 EOGT EPB41 EPB41L2 EPDR1 EPHB2 EPHX1 EPHX2 EPM2A EPRS1 EPS8L2 ERAP1 ERAP2 ERC1 ERC2 ERGIC1 ERICH3 ERICH5 ERLEC1 ERLIN1 ERO1A ESD ESYT2 ETFA ETFB ETFDH ETHE1 ETNPPL EVI5L EXOC6 EXOC6B EXOG F13A1 F3 FAAH FABP1 FABP3 FABP6 FAH FAHD1 FAHD2B FAIM FAIM2 FAM107B FAM114A2 FAM120B FAM131B FAM162B FAM171A1 FAM177A1 FAM185A FAM221A FAM234A FAM91A1 FARP1 FARP2 FARS2 FARSB FAS FASTKD4 FASTKD5 FBLL1 FBLN7 FBP1 FBXL18 FBXO2 FBXO6 FDPS FDX2 FDXR FECH FER FGD4 FGF1 FGGY FHIP2B FKBP1A FKBP5 FLCN FLNB FLNC FLOT2 FMNL2 FN3K FN3KRP FNBP1 FNDC3A FOCAD FOLH1 FOXRED1 FPGT FRRS1L FSCN1 FSD1 FSD1L FTO FTSJ3 FUCA2 FXN GAA GABRB1 GAK GALC GALK1 GALK2 GALM GALT GAMT GANAB GART GAS7 GATD3 GBA2 GC GCA GCAT GCC2 GCDH GCSH GDA GDAP1 GDE1 GDI2 GDPD1 GDPGP1 GFER GFM1 GFM2 GFPT1 GFRA1 GFUS GGA3 GGCT GGH GGPS1 GGT5 GIMAP4 GIPC1 GIT2 GLB1 GLIPR2 GLO1 GLOD4 GLRX GLRX3 GLRX5 GLS GLS2 GLTP GLUD1 GM2A GMFB GMPPB GMPR GNA12 GNA13 GNAQ GNAZ GNB1L GNG12 GNG8 GNPAT GNPDA1 GOLGA3 GOPC GOT2 GPC5 GPD1L GPN2 GPNMB GPRIN3 GPSM1 GPT GPX1 GPX4 GRAMD2B GRHPR GRID1 GRK5 GSDME GSKIP GSN GSPT1 GSS GSTM1 GSTM2 GSTM3 GSTM4 GSTM5 GSTO1 GSTP1 GSTT2 GSTT2B GSTZ1 GTPBP10 GUF1 GUK1 GYG1 GYS1 H1-0 H1-2 H1-3 H6PD HAAO HACD2 HACL1 HACL2 HADH HAGH HARS1 HARS2 HBG1 HBG2 HBS1L HCLS1 HDDC2 HDDC3 HDGF HDHD2 HDHD3 HDHD5 HEBP1 HEBP2 HEMK2 HEXA HEXB HGH1 HHATL HIBADH HIBCH HID1 HIF1AN HINT1 HINT2 HINT3 HIP1R HLCS HMBS HMGCL HMGCLL1 HMGN1 HNMT HOGA1 HOMER1 HOMER2 HOOK1 HP HPCA HPCAL4 HRAS HRG HSCB HSD17B11 HSD17B12 HSD17B4 HSDL2 HSP90B1 HSPA12A HSPA1L HSPA4L HSPG2 HTATIP2 HTT HYI IAH1 IARS2 IBA57 ICA1 ICA1L ICAM1 IDH1 IDH2 IDH3A IDNK IDUA IFI30 IFIT2 IFIT5 IFT27 IGF2R IGFBP7 IGLON5 IGSF21 IMMT IMPA1 INA INPP4A INPP5A INPP5E IQCB1 IQGAP1 IQSEC1 IQSEC3 IRAG1 ISCA2 ISCU ISLR2 ISOC1 ISOC2 IST1 ISYNA1 ITGA2 ITGA6 ITGAM ITGB2 ITM2C ITPA ITPR1 IVD JAKMIP1 JAM2 JMJD7 JPH1 KALRN KANK2 KANK3 KARS1 KATNAL1 KBTBD3 KCNJ9 KCNN3 KCNQ2 KCTD21 KCTD8 KHK KIAA0513 KIAA1549 KIF21B KIF3A KIFBP KYAT1 KYAT3 L2HGDH L3HYPDH LACTB LACTB2 LAMA1 LANCL1 LANCL2 LARS1 LARS2 LBP LCLAT1 LCMT1 LDAH LDHA LDHD LEMD2 LETMD1 LGALS1 LGALS3 LGALS8 LHPP LIAS LIG3 LIME1 LIMK1 LIMS1 LIN7B LIPA LLGL1 LMAN1 LMBRD1 LMBRD2 LMCD1 LMNB1 LMO7 LMOD1 LNPEP LNPK LONP1 LPCAT1 LPCAT2 LPIN1 LRIG1 LRP1B LRP4 LRPAP1 LRPPRC LRRC20 LRRC40 LRRC57 LRRC8A LRRC8C LRRFIP1 LSM6 LSP1 LSS LUZP1 LXN LY6H LYN LYPLAL1 LYRM2 LYRM4 LYRM9 LYSMD1 LYSMD2 LYZ LZTFL1 MACF1 MACROD2 MACROH2A2 MADD MAN2B2 MAN2C1 MANF MAP1S MAP2K1 MAP2K2 MAP4 MAPK10 MAPK3 MAPRE1 MBLAC1 MBLAC2 MCC MCCC1 MCEE MCF2L MCTP1 MCUR1 MDH2 MDP1 ME1 ME2 ME3 MEAK7 MECR MEGF9 MELTF MERTK MESD MFF MFSD11 MFSD6 MGARP MGLL MGMT MGST1 MGST2 MIA2 MIA3 MICAL1 MICAL3 MICU1 MIF MIMS2 MIPEP MISO1 MIX23 MKRN1 MKRN2 MLC1 MLEC MLF1 MLIP MLYCD MMAA MMAB MMS19 MMUT MNDA MOBP MOCS1 MOCS2 MOGS MOXD1 MPI MPP3 MPP7 MPRIP MPZ MPZL1 MRAS MRE11 MRGPRF MRI1 MRM3 MRPL1 MRPL10 MRPL54 MRPL9 MRPS27 MRPS31 MRS2 MSMO1 MSRA MSTO1 MTAP MTCL3 MTERF4 MTHFD1 MTHFR MTMR6 MTPAP MTRF1L MTRR MTSS2 MTX3 MVD MVK MX1 MXRA7 MYDGF MYH10 MYH14 MYH9 MYO1B MYO1D MYO5A MYO6 MYOF MYOM2 MYORG NAAA NADK2 NAGA NAGK NANS NAP1L4 NAPA NAPB NAPRT NARS2 NASP NAXD NAXE NCAM1 NCAN NCEH1 NCK1 NCOA7 NDRG1 NDRG4 NDUFA6 NDUFAF1 NDUFAF2 NDUFAF5 NDUFAF7 NDUFB9 NDUFV3 NECAB1 NECAB2 NEK1 NEK4 NENF NEU3 NFU1 NFXL1 NGEF NHERF2 NHLRC2 NID2 NIF3L1 NINJ2 NIPSNAP1 NIPSNAP2 NIPSNAP3A NIPSNAP3B NIT1 NIT2 NKIRAS1 NLN NLRX1 NME1 NME2 NME7 NMNAT3 NMRAL1 NMRK1 NMT1 NNT NOLC1 NOP56 NOP9 NOPCHAP1 NPEPPS NPM2 NQO1 NQO2 NRCAM NRDC NRIP2 NSF NSUN2 NSUN4 NT5C1A NT5C2 NT5C3A NT5C3B NT5DC2 NT5DC3 NT5E NTM NTPCR NUAK1 NUB1 NUBP2 NUBPL NUDC NUDCD1 NUDCD2 NUDCD3 NUDT12 NUDT14 NUDT16 NUDT19 NUDT2 NUDT3 NUDT5 NUDT6 NUMA1 NUMB NUP210 NUP93 NXN OAS1 ODR4 OGFOD2 OGFR OLA1 OMG OPA1 OPA3 OPALIN OPLAH OSBP2 OSBPL11 OSBPL2 OSBPL8 OSCP1 OSGEP OTUD7A OXNAD1 OXR1 OXSR1 P2RX7 P4HB PACS1 PACSIN2 PACSIN3 PAG1 PAICS PAK1 PALD1 PALM2AKAP2 PANK2 PANK4 PANX1 PAPLN PARL PAWR PBLD PBXIP1 PC PCBD1 PCK2 PCM1 PCMT1 PCNT PCP4 PCP4L1 PCYOX1 PCYOX1L PCYT1A PDCD6IP PDE1A PDE1B PDE1C PDE2A PDE4B PDE4C PDF PDHB PDHX PDIA3 PDIA4 PDK1 PDK2 PDLIM2 PDLIM3 PDLIM4 PDLIM5 PDXK PEAK1 PEBP1 PEF1 PELO PEPD PEX5L PEX6 PFAS PFKL PFKM PFKP PGAM2 PGD PGGT1B PGM1 PGM2 PGM2L1 PGM3 PGP PGS1 PHGDH PHLDA3 PHLDB1 PHYHD1 PHYHIP PI16 PICK1 PIK3CD PIP4K2A PIP4K2C PIP5KL1 PISD PITPNB PITPNC1 PITRM1 PLA2G4C PLCB1 PLCB3 PLCD1 PLCD3 PLCG1 PLCH2 PLCL1 PLCXD3 PLD1 PLD2 PLEC PLEKHA1 PLEKHA2 PLEKHA5 PLEKHA6 PLEKHB1 PLEKHM2 PLGRKT PLIN3 PLIN4 PLPP3 PLPP6 PLS1 PLSCR1 PLSCR4 PLXNA1 PLXNA2 PLXND1 PMM2 PMPCB PMVK PNKD PNMA2 PNMA8B PNP PNPLA7 PNPO PNPT1 POGLUT1 POGLUT3 POMGNT2 PON1 PON2 PON3 POR PPA1 PPA2 PPAT PPFIA2 PPFIA4 PPFIBP1 PPID PPIE PPIF PPIH PPIL1 PPIL3 PPIP5K2 PPM1F PPM1K PPOX PPP1R12C PPP1R14C PPP1R16A PPP2R2A PPP2R5A PPP2R5B PPP2R5C PPP3CC PPTC7 PRDX1 PRDX3 PRDX5 PREP PREX1 PRKAR2A PRKAR2B PRKCA PRKCB PRKCD PRKG1 PRKN PRORP PRTFDC1 PRXL2B PSAT1 PSEN1 PSMB4 PSMB9 PSMD5 PSMD9 PSMF1 PSMG1 PSPH PTER PTGFRN PTGR1 PTGR2 PTGR3 PTK2B PTMS PTPA PTPN1 PTPRN2 PVR PXK PYCR3 PYGB PYGM QDPR QNG1 QPCT QPRT QRSL1 QTMAN RAB15 RAB18 RAB23 RAB24 RAB27B RAB29 RAB37 RAB3B RAB3C RAB3D RAB3GAP2 RAB4B RAB5A RAB5C RAB7A RAB8B RABEP1 RABGGTA RALB RALY RAP1GAP RAPGEF2 RAPH1 RARS1 RASA2 RASAL1 RASGRF1 RASGRP1 RBBP9 RBMXL1 RBP1 RBP7 RCHY1 RCN1 RCN2 RCSD1 RDH11 RDH13 RDX RECQL REEP6 RELCH RELL1 REPS1 RETREG2 RETSAT REXO2 RFK RFT1 RFTN1 RGMA RGS12 RGS14 RGS6 RHOT2 RHPN2 RIC8A RIDA RIGI RIMOC1 RIN1 RINT1 RIOX2 RIPK2 RIT2 RLBP1 RLIG1 RMC1 RMDN1 RMDN2 RMDN3 RMND1 RNASET2 RNF141 RNH1 RNPEP ROBO1 ROCK2 RPA1 RPA2 RPAP1 RPE RPH3A RPL13 RRAS RRAS2 RRM1 RRM2B RSU1 RTCA RTF2 RTN1 RTN4 RUFY1 RUVBL1 RWDD1 RYR2 S100A1 S100A13 S100A4 S100B SAMD4A SAMM50 SARDH SARM1 SARS2 SART3 SAT2 SBF1 SBF2 SCAI SCAMP1 SCAMP5 SCCPDH SCFD1 SCG2 SCGN SCIN SCLY SCN4B SCO2 SCP2 SCRG1 SCRIB SCRN1 SCRN2 SCRN3 SDC4 SDHA SDHAF4 SDR39U1 SEC14L2 SEC14L3 SEC23A SEC23B SEC23IP SEC24C SELENBP1 SEMA4D SENP8 SERAC1 SERGEF SERPINB1 SERPINB8 SERPINB9 SERPINF1 SESTD1 SFXN3 SFXN4 SFXN5 SGIP1 SGTB SH3BGRL2 SH3GL2 SH3PXD2B SHD SHMT1 SHPK SIDT1 SIK3 SIRAL1 SIRPA SIRT3 SIRT5 SKIC2 SLC13A5 SLC14A1 SLC15A2 SLC16A1 SLC16A7 SLC17A6 SLC1A1 SLC1A4 SLC20A2 SLC22A23 SLC24A2 SLC25A12 SLC25A13 SLC25A15 SLC25A19 SLC25A22 SLC25A24 SLC25A27 SLC25A29 SLC25A40 SLC27A2 SLC2A11 SLC2A13 SLC2A5 SLC2A8 SLC30A9 SLC33A1 SLC39A12 SLC39A6 SLC41A3 SLC44A2 SLC4A8 SLC5A6 SLC6A11 SLC6A17 SLC6A7 SLC7A11 SLC7A2 SLC7A5 SLC7A6 SLC7A8 SLK SMCR8 SMG6 SMIM12 SMIM8 SMPD3 SMYD5 SNAP47 SNAP91 SNCG SND1 SNF8 SNPH SNTB1 SNX1 SNX15 SNX19 SNX25 SNX27 SNX30 SNX32 SNX6 SOD2 SOD3 SORBS1 SORBS2 SORBS3 SORCS2 SORD SPAG7 SPARCL1 SPATA20 SPR SPRYD4 SPTB SQOR SRA1 SRGAP3 SRI SRPRB SRR SRSF9 SRXN1 SSBP1 SSH1 SSH2 SSTR2 STAM2 STARD5 STAT6 STAU1 STBD1 STIM1 STING1 STK10 STK24 STK32C STK39 STMN4 STON2 STUM STX17 STX1A STX2 STX4 STX6 STX7 STXBP5 STXBP6 SUCLG1 SUCLG2 SULT1A1 SULT1A2 SULT4A1 SUMF2 SUN2 SURF1 SUSD2 SUSD5 SV2C SVIP SWAP70 SYN2 SYN3 SYNE1 SYNJ1 SYNJ2 SYNM SYNPO2 SYNPR SYT1 TAGLN3 TAMM41 TANGO2 TAPBPL TARS3 TATDN3 TAX1BP1 TAX1BP3 TBC1D1 TBC1D10A TBC1D13 TBC1D17 TBC1D4 TBC1D5 TBC1D9B TBCA TBCD TCP11L1 TDRD7 TDRKH TECPR1 TECPR2 TENM4 TERF2IP TESC TEX264 TFAM TFB1M TFG TGM2 TGOLN2 THBS4 THEM4 THEMIS THG1L THNSL1 THNSL2 THOP1 THRAP3 THSD7A THTPA THUMPD1 THUMPD3 TIMM13 TIMM21 TIMM44 TIMM50 TIMM9 TIPRL TKT TLN2 TMA16 TMA7 TMCC2 TMED5 TMED8 TMEM120A TMEM120B TMEM132E TMEM160 TMEM163 TMEM230 TMEM245 TMEM25 TMEM33 TMEM43 TMEM51 TMEM65 TMEM70 TMOD3 TMX3 TMX4 TNC TNS3 TOM1 TOM1L2 TOMM34 TOMM70 TOR1A TOR1AIP1 TOR1AIP2 TOR1B TP53I3 TPBG TPD52 TPD52L1 TPD52L2 TPI1 TPMT TPP1 TPP2 TPPP3 TPRG1L TRAF3 TRAP1 TRAPPC4 TRAPPC5 TREX1 TRIM2 TRIM25 TRIM65 TRMT61B TRNT1 TRPM3 TRPV2 TRUB1 TSEN15 TSFM TSLIG3C TSPAN15 TSPAN2 TSPAN8 TSPO TST TSTD1 TTC19 TTC38 TTC5 TTLL12 TTYH3 TUB TUBA8 TXN TXNDC17 TXNDC5 TXNL4A TXNRD1 TYK2 TYMP TYW5 UAP1L1 UBA2 UBAP2 UBASH3B UBE2O UBE3B UBE3C UBQLN4 UBXN2B UCHL3 UFL1 UGGT1 ULK3 UMPS UNC13C UNC45A UPF2 UPF3A UQCC6 UQCR10 UROS USP14 USP15 USP47 USP7 VAC14 VAMP1 VAMP5 VAPB VASN VAT1 VAT1L VCAN VIPAS39 VKORC1 VPS13A VPS13C VPS33B VPS36 VPS4A VTA1 VWA5A VWA5B2 VWA7 VWA8 WARS1 WARS2 WASHC2C WASHC4 WBP2 WDFY1 WDR17 WDR37 WDR41 WDR6 WDR81 WDSUB1 WFS1 WIPF1 WIPF3 WIPI1 WIPI2 WWOX XPNPEP1 XYLB YARS2 YEATS4 YOD1 YWHAH ZC2HC1A ZC3HAV1 ZMPSTE24 ZZEF1

Column: jamapsychiatry-e241429-s002.xlsx-eT39_Druggability-Unnamed_1; jamapsychiatry-e241429-s002.xlsx-eT39_Druggability-Unnamed_4
Genes (21): ACP1 ACTN2 ADAM10 AKT3 BTN3A3 CBR3 CDC42BPB CRTAC1 EPHX2 GALK1 GBA2 GPX1 GSTO1 H1-0 HTT LYZ MAP2K2 PDE4B PTPN1 SERPINB8 VKORC1

Column: jamapsychiatry-e241429-s002.xlsx-eT40_Colocalization-eTable_40_Colocalization_of_cortical_proteins_associated_with_smoking_behaviors_surpassing_correction_for_multiple_comparisons
Genes (130): AAMDC ABCF3 ACADS ACADVL ACP1 ACTN2 ACTR1B ADAM10 ADCY3 AK5 AKT3 ARHGAP39 ARHGEF12 ASAH1 ASRGL1 BAG5 BID BORCS7 BTN3A3 C2orf69 CAND2 CBR3 CDC42BPB CHMP1A COQ5 CORO1C CPNE7 CPNE8 CRTAC1 CSDC2 CTNND1 CYB561 DCC DHRS7 DOCK4 ELP1 ENTPD3 EPB41 EPHX2 ERICH3 FAM107B FAM177A1 FASTKD4 FHIP2B FTO GALK1 GBA2 GCAT GMPPB GPX1 GSTO1 H1-0 HADH HCLS1 HTT ICA1L IFT27 INPP5A ISYNA1 ITGAM KIAA1549 LIAS LIME1 LIMS1 LMBRD1 LY6H LYSMD2 LYZ MAP2K2 MAPRE1 MEGF9 MICU1 MKRN1 MSTO1 MVK NAA80 NASP NECAB1 NRDC NT5DC2 NUDCD3 OLA1 PACS1 PCYT1A PDE4B PGP PHYHIP PLXNA1 PNPO PPP2R2A PPP3CC PPTC7 PRDX1 PSMD5 PSMD9 PSMG1 PTPN1 RAP1GAP RCN1 RETREG2 RETSAT RFT1 RHBDF2 RHOT2 RIT2 RMDN3 SCAI SCN4B SEC24C SERPINB8 SLC20A2 SLC25A12 SLC30A9 SLC4A8 SNAP91 SNF8 STX4 TBC1D17 TERF2IP THUMPD1 TMCC2 TMEM120B TMEM245 TRIM65 TYW5 VAC14 VKORC1 WDR6 WIPF3 WIPI2

Column: jamapsychiatry-e241429-s002.xlsx-eT40_Colocalization-Unnamed_1
Genes (128): AAMDC ABCF3 ACADS ACADVL ACP1 ACTN2 ACTR1B ADAM10 ADCY3 AK5 AKT3 ARHGAP39 ARHGEF12 ASAH1 ASRGL1 BAG5 BID BORCS7 BTN3A3 C2orf69 CAND2 CBR3 CDC42BPB CHMP1A COQ5 CORO1C CPNE7 CPNE8 CRTAC1 CSDC2 CTNND1 CYB561 DCC DHRS7 DOCK4 ELP1 ENTPD3 EPB41 EPHX2 ERICH3 FAM107B FAM177A1 FASTKD4 FHIP2B FTO GALK1 GBA2 GCAT GMPPB GPX1 GSTO1 H1-0 HADH HCLS1 HTT ICA1L IFT27 INPP5A ISYNA1 ITGAM KIAA1549 LIAS LIME1 LIMS1 LMBRD1 LY6H LYSMD2 LYZ MAP2K2 MAPRE1 MEGF9 MICU1 MKRN1 MSTO1 MVK NASP NECAB1 NRDC NT5DC2 NUDCD3 OLA1 PACS1 PCYT1A PDE4B PGP PHYHIP PLXNA1 PNPO PPP2R2A PPP3CC PPTC7 PRDX1 PSMD5 PSMD9 PSMG1 PTPN1 RAP1GAP RCN1 RETREG2 RETSAT RFT1 RHOT2 RIT2 RMDN3 SCAI SCN4B SEC24C SERPINB8 SLC20A2 SLC25A12 SLC30A9 SLC4A8 SNAP91 SNF8 STX4 TBC1D17 TERF2IP THUMPD1 TMCC2 TMEM120B TMEM245 TRIM65 TYW5 VAC14 VKORC1 WDR6 WIPF3 WIPI2

Column: jamapsychiatry-e241429-s002.xlsx-eT41_Top_cort_prot_cis-MR-eTable_41_Top_cis-instrument_MR_results_of_cortical_proteins_associated_with_lifetime_smoking_behavior; jamapsychiatry-e241429-s002.xlsx-eT42_Cis-MR_replication_list-eTable_42_Genes_available_for_replication_analyses_in_whiole_blood_gene_expression_from_the_eQTLGen_consortium
Genes (28): ACP1 AKT3 ARHGEF12 BAG5 COQ5 CSDC2 DCC DOCK4 FHIP2B GMPPB GSTO1 ICA1L KIAA1549 LY6H MICU1 PNPO PTPN1 RHBDF2 RIT2 SLC20A2 SLC30A9 SLC4A8 SNAP91 SNF8 TERF2IP TYW5 VKORC1 WIPF3

Column: jamapsychiatry-e241429-s002.xlsx-eT41_Top_cort_prot_cis-MR-Unnamed_2; jamapsychiatry-e241429-s002.xlsx-eT44_Phe-MR-Unnamed_1; jamapsychiatry-e241429-s002.xlsx-eT44_Phe-MR-Unnamed_2
Genes (27): ACP1 AKT3 ARHGEF12 BAG5 COQ5 CSDC2 DCC DOCK4 FHIP2B GMPPB GSTO1 ICA1L KIAA1549 LY6H MICU1 PNPO PTPN1 RIT2 SLC20A2 SLC30A9 SLC4A8 SNAP91 SNF8 TERF2IP TYW5 VKORC1 WIPF3

Column: jamapsychiatry-e241429-s002.xlsx-eT42_Cis-MR_replication_list-Unnamed_1; jamapsychiatry-e241429-s002.xlsx-eT43_Whole_blood_replication_MR-Unnamed_1
Genes (18): ACP1 AKT3 ARHGEF12 BAG5 COQ5 CSDC2 DOCK4 FHIP2B GSTO1 ICA1L MICU1 PNPO PTPN1 SLC20A2 SLC30A9 SLC4A8 SNF8 VKORC1

Column: jamapsychiatry-e241429-s002.xlsx-eT43_Whole_blood_replication_MR-eTable_43_Cis-MR_analyses_of_the_18_proteins_availabe_for_instrumentation_in_whole_blood_see_eMethods
Genes (18): ACP1 AKT3 BAG5 COQ5 CSDC2 DOCK4 FHIP2B GSTO1 ICA1L MICU1 PNPO PTPN1 RHBDF2 SLC20A2 SLC30A9 SLC4A8 SNF8 VKORC1

Column: jamapsychiatry-e241429-s002.xlsx-SmokingLUSCTop-ID
Genes (33): ARL17B ARL3 BORCS7 C12orf43 CADM2 CKB CLEC18A COA8 COQ5 ERCC8 EXOC4 FHIP2B GMPPB GRK4 MAPRE1 NUDT18 PBX3 PGAP3 PHF5A PMM1 POFUT2 PRMT6 PSMA4 RBM33 RPS26 SLC35G5 SLC5A11 SLC68A1 SNX11 STARD3 TM9SF4 TOB2 WFIKKN1

Column: jamapsychiatry-e241429-s002.xlsx-Blood_II-ID
Genes (320): ABITRAM ACADVL ACP3 ACTR1A ACTR1B ADCY3 ADD1 AHRR ALDH1A1 AMT ANGEL2 ANKK1 AP4B1 AP4S1 APEH AQP10 ARFRP1 ARL17A ARL6IP1 ARPC1B ARPC5 ARRDC1 AS3MT ASAH1 ASPH ASPSCR1 ATAD2B ATG13 ATP5MC1 BAG5 BAIAP2L1 BCKDK BEND7 BIRC7 BLK BMPR2 BORCS7 BRI3 C15orf40 C3orf38 C5orf34 CACTIN CAPG CCDC126 CCDC127 CCDC134 CCDC167 CCDC24 CCDC71 CCDC88B CD47 CDK10 CDKN2D CENPO CENPW CEP41 CHRNA2 CHRNB1 CHRNB2 CLP1 CLYBL CNTRL CNTROB COPS7A COQ5 COX6B1 CPA5 CREB3 CRISPLD2 CTC1 CTDNEP1 CWF19L2 CYP3A5 DBN1 DDX19A DDX31 DESI1 DGKZ DHRS7 DNAJB12 DNAJC27 DOCK10 DOK2 DSTYK DVL2 EDEM2 EHBP1L1 EHMT1 ELL ELOVL7 ELP5 EMILIN1 ERCC8 FAM167A FAM241A FAM76B FANCF FBXO31 FBXO40 FDPS FES FGFR1 FKBP11 FKRP FMNL3 GAPVD1 GATC GBA2 GDF15 GET1 GFRA2 GMEB2 GMPPB GPR155 GRK4 GRK5 GTF2H1 H1-0 H2AZ2 HADH HAT1 HEMK1 HHLA2 HM13 HSD3B7 HYAL3 IFT27 IFT57 IGSF8 IL15 IMMP2L IP6K2 IREB2 ISYNA1 ITGAX ITIH2 JMY KANSL1 KCNAB3 KCNG2 KIF26A KLC1 KMT2B L3MBTL2 LAMB2 LCA5L LEPR LIME1 LRRC25 LRRC37A2 LSM8 LTB4R2 MAP1LC3B MAP3K20 MAP4 MAPRE1 MAST2 MASTL MBOAT4 MCC MCTS2 MDFIC MDH1 MED27 MEGF9 MEI1 METAP1D METTL26 MICU1 MIEN1 MLST8 MORF4L1 MRPL43 MRPS6 MYBPC3 MYH7B NBN NCKIPSD NECAP2 NFIL3 NLRC4 NME4 NMI NOAZFP NOCT NOL4L NOL9 NPIPB2 NPM2 NUDCD3 NUDT18 NUFIP2 OGFOD3 OLA1 OPN3 OSGIN2 P4HTM PCED1A PCM1 PCNX4 PDAP1 PDS5A PFN2 PGAP3 PHF19 PLCL2 PLEKHD1 PLEKHG5 PLEKHM1 PMM1 PNMT POLA2 PPP1CB PPP3CC PPP6C PRMT6 PRSS53 PSMA4 PSMD5 PSMD9 PTPN1 PTPRN PYGB QRICH1 RABEPK RAD9B RBM43 RBM6 REEP5 RERE RFT1 RGP1 RGPD8 RGS12 RHBDL1 RPL14 RPL7L1 RPL9 RPS26 RPS6KC1 RRP7A RTEL1 RYBP SERPING1 SFRP2 SFXN2 SH3YL1 SHKBP1 SKOR1 SLC20A2 SLC23A3 SLC25A12 SLC25A13 SLC35G5 SLC39A10 SLC5A11 SLC68A1 SMG1 SMG7 SMIM19 SNRPC SPATA33 SPDYE5 SRP19 SSBP4 ST7L STK11 STMN3 STUB1 SUCLG2 SUFU SUOX TANC2 TCF20 TDRD9 TEF TGM1 TLR4 TMC4 TMEM106B TMEM81 TMOD2 TMX2 TOGARAM2 TOP2B TRAF3IP2 TRIM8 TRIOBP TRMT61B TRPC4AP TSPOAP1 UBA7 UBAC2 UBE2E3 UBE2Z UBXN7 UCKL1 UGGT2 UPK1A USP49 VKORC1 VPS29 VPS33B WBP2NL WDR24 WDR4 WDR6 WDR90 WFIKKN1 XRCC3 ZBTB7A ZCCHC14 ZCCHC17 ZDHHC13 ZGRF1 ZKSCAN5 ZMIZ2 ZNF655 ZNF668 ZNF765

Column: jamapsychiatry-e241429-s002.xlsx-Blood_III-ID
Genes (44): ADD1 AMT ARPC5 AS3MT BCKDK CCDC167 CD47 CDK10 COQ5 DGKZ ERCC8 FBXO31 FES FMNL3 HHLA2 HSD3B7 IL15 IMMP2L LIME1 LRRC37A2 MAP1LC3B MED27 MEI1 MRPL43 NOAZFP NUDT18 PMM1 PNMT PRMT6 PSMA4 QRICH1 RERE RPS26 RPS6KC1 RTEL1 SLC5A11 SPDYE5 STMN3 SUOX TCF20 TOP2B VKORC1 WDR24 ZNF668
